Paper: PMC9552830
Gene lists read by software from the paper's tables and supplementary files (Rummagene). Names were converted to human gene symbols, whatever the organism studied; row order is not kept.

Column: Table_1.docx-0-Antibody_used_in_panel_1
Caption: and patients with grade 3 hyperglyceima and those without grade ≥ 3 TRAE ( **Table S4**)  Immune cell infiltration densities between patients with grade 3 hyperglycemia and those without grade ≥ 3 TRAE  Click here for additional data file
Genes (7): MRC1, ITGAE, CD8A, CD274, TNFRSF9, CD4, CD68
